Paper: PMC7354124
Gene lists read by software from the paper's tables and supplementary files (Rummagene). Names were converted to human gene symbols, whatever the organism studied; row order is not kept.

Column: tlcr-09-03-659.nxml--Ensembl_Gene_ID
Caption: of which were upregulated and one of which was downregulated in both groups (Figure 2E,**Table S3**)  Intersection of DEGs according to the number of subclones and genderENSG00000162494FDCSPSRYFAM181A-AS1PICSARENSG00000149294
Genes (8): MRLN, KRT14, SRY, EREG, FDCSP, UGT1A10, HEPHL1, CST6
